Paper: PMC8138972
Source: Rummagene, which extracts columns of genes from supplementary tables. Genes are given as human symbols even where the study used another organism, and not in the table's order.

Column: 12920_2021_981_MOESM7_ESM.docx-0-Gene
Caption: pathway analysis to differentiate specified characteristics between patients and controls (Fig. 3, Additional file **7**)  Additional file 7: Table. S1. Pathways enriched possibly related to DLSS
Genes (19): AADAC, CD207, DST, FLG, GOLIM4, HLA-DQA1, IRF5, MUC21, MUC3A, MUC6, MYOT, P2RX5, PABPC1, PDE4DIP, PLEC, SIRPB1, SMARCD2, SYT15, ZNF468

Column: 12920_2021_Article_981.nxml--GENE
Caption: in the remaining 47. Six potential genes were identified associated with DLSS (Tables 4, **5**)  Six novel genes identified to have relations with DLSS with high possibility1000g2015aug_all < 0.01ACTR8AOAHBCORL1MKRN2NRG4NUP205
Genes (34): AADAC, ADAT1, ALS2CL, CGREF1, CMA1, COL6A5, DEAF1, DLAT, DST, EPPK1, FLG, FLNA, GPRIN2, HLA-DQA1, IGFN1, IRF5, KATNIP, KNSTRN, KRT79, LPA, MUC6, MYOT, P2RX5, PABPC1, PANK2, PDE4DIP, PHRF1, PROSER3, RASSF4, SIRPB1, SYT15, TSHZ2, WARS1, ZNF572

Column: 12920_2021_Article_981.nxml--Gene
Genes (6): ACTR8, AOAH, BCORL1, MKRN2, NRG4, NUP205
